Paper: PMC4583433
Gene lists read by software from the paper's tables and supplementary files (Rummagene). Names were converted to human gene symbols, whatever the organism studied; row order is not kept.

Column: pcbi.1004391.s002.xlsx-miRTex_for_TNBC-Gene
Caption: of the distinct miRNA-gene regulation and miRNA-target relations from both queries is provided in **S2 Table**  Comparisons between miRTex results and miRNA-gene relations in TarBase 7.0/miR2Disease.The table contains miRNA-gene regulation and miRNA-target relations extracted by miRTex for the TNBC use case. The coverage of TarBase 7.0 and miR2Disease on these relations are also included in the table. Conversely, TarBase 7.0 miRNA-gene relations are sampled by searching for the 252 down-regulated genes in the TNBC use case, and all miR2Disease miRNA-gene relations were downloaded from its website. Among these TarBase 7.0/miR2Disease relations, those whose miRNA and gene can be found in the associated abstracts are included in the table. miRTex coverage on these relations are also included.(XLSX)  Click here for additional data file
Genes (69): AR ARF6 ARHGAP19 ATP8B1 AXL BBC3 BCL2 BIRC5 BMPR1B BRCA1 CDH1 CDKN1B CORO1C DACH1 DNMT1 E2F1 E2F6 EGFR ERBB3 ERBB4 ESR1 FASN FN1 FOXA1 FRS2 GALNT7 GATA3 GLI3 IGF1R IGFBP4 IKBKB KIF13B LAMA3 LAMC1 LASP1 LEPR MDM2 MPV17 MSN MTDH MYB NAT1 NRIP1 NTF3 NTRK2 PFN1 PGR PRKCA PRKCE RABEP1 RAC1 RAD51 RASA1 RASAL2 RHOA RHOB SPRED1 STARD10 SULT1A1 TFF1 TIMP2 TIMP3 TSPAN1 VEGFA VHL WASF3 XIAP ZEB1 ZEB2

Column: pcbi.1004391.s002.xlsx-TarBase7_for_252_genes-Gene
Genes (18): AR BBC3 BCL2 BMPR1B ERBB3 ESR1 GALNT7 IGF1R IKBKB MAPT MDM2 MYB NRIP1 OSCP1 PGR RABEP1 RHOB STARD10
